Paper: PMC9464399 (part 3 of 5)
Gene lists read by software from the paper's tables and supplementary files (Rummagene). Names were converted to human gene symbols, whatever the organism studied; row order is not kept.

Column: 12872_2022_2841_MOESM3_ESM.xlsx-all_genes-28_d_vs_sham_up; 12872_2022_2841_MOESM3_ESM.xlsx-IA_28d_vs_sham_up-symbol
Genes (2301): A4GNT, ABCC2, ABCC4, ABI3BP, ABL2, ABTB3, ACAN, ACAP1, ACAP2, ACAT2, ACE2, ACOD1, ACSF2, ACSL4, ACTA2, ACTB, ACTG1, ACTG2, ACTN1, ACTN3, ACTR2, ACTR6, ADA2, ADAM12, ADAM19, ADAM28, ADAM33, ADAM8, ADAM9, ADAMDEC1, ADAMTS10, ADAMTS12, ADAMTS14, ADAMTS16, ADAMTS17, ADAMTS18, ADAMTS19, ADAMTS2, ADAMTS4, ADAMTS5, ADAMTS6, ADAMTSL2, ADAMTSL3, ADAP2, ADARB1, ADCY1, ADCY3, ADCY7, ADGRA2, ADGRB2, ADGRE1, ADGRG2, ADGRG5, ADSS2, AEBP1, AFAP1, AFG2A, AGGF1, AGPAT5, AHR, AIF1, AIM2, AJM1, AJUBA, AK9, AKAP11, AKAP12, AKAP5, AKAP9, AKNA, AKT3, ALCAM, ALDH1L2, ALG11, ALG6, ALOX5, ALOX5AP, AMACR, AMER2, AMIGO3, AMPD2, ANAPC1, ANGPT1, ANGPT2, ANGPTL1, ANKLE1, ANKRD10, ANKRD12, ANKRD13A, ANKRD13C, ANKRD44, ANKRD49, ANKRD50, ANKRD6, ANKS1B, ANKS3, ANKS6, ANLN, ANO1, ANO3, ANOS1, ANP32E, ANTXR1, ANTXR2, ANXA1, ANXA2, ANXA4, AOAH, AOC2, AP1G2, AP3B1, AP3B2, AP3S1, AP4E1, APAF1, APBA1, APC, APOBEC3B, APOBEC3H, APOC2, APOC4, APPBP2, ARAP2, ARB2A, AREG, ARF4, ARFGEF1, ARG2, ARHGAP11A, ARHGAP15, ARHGAP20, ARHGAP22, ARHGAP28, ARHGAP30, ARHGAP42, ARHGAP45, ARHGAP6, ARHGAP9, ARHGEF19, ARHGEF25, ARHGEF5, ARID4A, ARID4B, ARL13B, ARL4C, ARL5B, ARMCX4, ARMH4, ARPC5, ARPP21, ARRB2, ARRDC3, ARRDC5, ARSB, ARSJ, ASCC3, ASPHD2, ASPM, ASPN, ATAD2B, ATAD5, ATG4C, ATL3, ATM, ATP10A, ATP10D, ATP11B, ATP11C, ATP13A3, ATP2B1, ATP6V1B1, ATP7A, ATP8B1, ATP8B2, ATP8B4, ATR, ATRX, ATXN1, AXL, AZIN2, B3GNT5, B3GNT9, BACE1, BACH1, BAIAP2L1, BANK1, BASP1, BATF, BAZ1A, BAZ2B, BBOF1, BBS7, BBX, BCAT1, BCL2A1, BCL2L14, BCL3, BDKRB2, BDP1, BEND6, BET1, BGN, BHLHE41, BICC1, BICD1, BICDL1, BIN2, BIRC2, BIRC3, BIRC5, BLK, BLM, BLNK, BLTP1, BLTP3B, BLZF1, BMAL1, BMAL2, BMF, BMP1, BMP2K, BMP4, BMP6, BMPER, BNC2, BNIP5, BOC, BOD1L1, BORA, BPTF, BRCA2, BRI3BP, BRINP1, BRWD3, BTAF1, BTBD16, BTBD19, BTBD7, BTLA, BUB1B, C1GALT1, C1QL1, C1QTNF1, C1QTNF5, C1QTNF6, C1QTNF7, C1S, C2CD5, C3AR1, C5AR1, C5AR2, CA6, CABCOCO1, CABLES1, CACNA2D1, CACNB3, CACNB4, CALB2, CALD1, CALHM2, CALHM5, CALHM6, CALU, CAMK1D, CAMKK2, CAMP, CAMSAP2, CAPG, CAPN6, CAPN7, CAPZA1, CARD11, CARMIL2, CARNMT1, CASP3, CASP5, CASP8AP2, CBARP, CBX6, CCAR1, CCDC102B, CCDC110, CCDC120, CCDC14, CCDC15, CCDC150, CCDC171, CCDC18, CCDC186, CCDC3, CCDC6, CCDC66, CCDC71L, CCDC80, CCDC82, CCDC88A, CCDC88B, CCL2, CCL23, CCL25, CCL26, CCL3, CCL4L1, CCL8, CCN1, CCN2, CCN3, CCN4, CCNA2, CCNE2, CCP110, CCPG1, CCR1, CCR4, CCR5, CCR6, CCSAP, CD101, CD109, CD160, CD164, CD177, CD180, CD19, CD2, CD200, CD276, CD28, CD2AP, CD300A, CD300H, CD300LD, CD300LF, CD33, CD37, CD3D, CD3E, CD4, CD44, CD47, CD48, CD5, CD53, CD5L, CD68, CD69, CD70, CD72, CD79A, CD80, CD83, CD84, CD96, CD99, CDC42BPA, CDC50B, CDC6, CDC7, CDCA3, CDCA5, CDCA8, CDCP1, CDH1, CDH11, CDH17, CDH18, CDH20, CDH24, CDH6, CDHR1, CDK1, CDK14, CDK17, CDK6, CDK8, CDKL2, CDKN1A, CDON, CDR2, CDR2L, CEMIP, CEMIP2, CENPE, CENPF, CENPI, CENPK, CENPM, CENPN, CEP126, CEP135, CEP162, CEP170, CEP290, CEP295, CEP350, CEP55, CEP57L1, CEP78, CEP83, CEP89, CERS5, CFAP206, CFAP69, CFAP97, CFB, CFH, CFI, CGAS, CGNL1, CGREF1, CH25H, CHD1, CHD9, CHEK2, CHIT1, CHN2, CHODL, CHORDC1, CHPF, CHPF2, CHRD, CHRNA3, CHST1, CHST11, CHST2, CHST6, CHSY1, CHSY3, CILK1, CILP2, CIMAP1B, CIMAP1D, CIP2A, CIT, CKAP2, CKAP2L, CKLF, CKS2, CLCA1, CLCN5, CLEC11A, CLEC12A, CLEC2B, CLEC2D, CLEC4A, CLEC5A, CLEC6A, CLEC7A, CLIP3, CLMP, CLOCK, CLSPN, CLSTN3, CMKLR1, CMPK1, CMTM6, CMTR2, CNIH1, CNN1, CNN3, CNNM2, CNOT6, CNOT6L, CNPY3, CNPY4, CNTN1, CNTN3, CNTNAP1, CNTNAP4, CNTRL, COL10A1, COL11A1, COL12A1, COL14A1, COL15A1, COL16A1, COL18A1, COL1A1, COL1A2, COL21A1, COL27A1, COL3A1, COL4A1, COL4A2, COL5A1, COL5A2, COL6A1, COL6A2, COL6A3, COL8A1, COL8A2, COLEC11, COMP, CORO1A, CORO1C, COTL1, CP, CPA4, CPE, CPED1, CPLANE1, CPNE5, CPT1C, CPVL, CPXM2, CRABP1, CRABP2, CRACD, CRACR2A, CREB1, CREB3L1, CREB3L2, CREB3L4, CRELD2, CRIP1, CRISPLD1, CRISPLD2, CRLF1, CRLF3, CRY1, CSF2RB, CSGALNACT1, CSGALNACT2, CSNK1G3, CSPG4, CSRP1, CSTA, CTBS, CTDSPL, CTDSPL2, CTHRC1, CTLA4, CUL4B, CUX2, CWC22, CWF19L2, CXCL16, CXCL9, CXCR3, CXCR4, CYB561A3, CYBB, CYBRD1, CYP1B1, CYP27B1, CYP2C8, CYSLTR1, CYTH4, CYTIP, DACT1, DACT3, DAP, DAPK1, DAPP1, DBF4, DCAF17, DCLRE1C, DCP2, DCSTAMP, DCUN1D1, DDAH1, DDHD1, DDIAS, DDR2, DDX11, DDX60, DEF6, DEK, DENND1C, DENND2D, DENND4A, DENND4C, DESI2, DGKH, DHFR, DHX36, DIAPH2, DIAPH3, DICER1, DIPK1A, DIPK2A, DIRAS2, DIS3, DKK1, DKK2, DLG1, DLG2, DLG3, DLG4, DLG5, DLGAP5, DMTF1, DMXL1, DMXL2, DNAH8, DNAH9, DNAJB14, DNAJC10, DNAJC13, DNAJC22, DNAJC3, DNAL1, DNASE2, DOCK10, DOCK11, DOCK2, DOCK5, DOCK7, DOCK8, DOK6, DPEP1, DPPA2, DPT, DPY19L3, DPY19L4, DPYD, DPYS, DPYSL3, DPYSL4, DRD1, DRP2, DSEL, DSTN, DTL, DTWD1, DTX1, DUSP18, DYNC2H1, DYNLT3, DZIP1, E2F1, E2F7, EAF2, ECM1, ECM2, ECT2, EDA2R, EDEM3, EDIL3, EDN1, EEA1, EEIG2, EFEMP1, EFS, EGR2, EHBP1, EHD3, EIF2AK2, EIF2AK3, ELF4, ELFN2, ELK4, ELL2, ELN, ELOVL2, ELOVL4, ELOVL5, EME1, EMILIN1, EML4, EMP1, ENAH, ENC1, ENO2, ENPP1, ENPP2, ENTPD2, ENTPD7, EOMES, EPCAM, EPHA3, EPHB2, EPHB3, EPSTI1, ERBIN, ERCC6L, ERI1, ERICH2, ERLEC1, ERMAP, ERO1A, ERP27, ESCO1, ESCO2, ETAA1, ETNK1, ETV4, ETV6, EVC, EVI2A, EVI2B, EVI5, EXO1, EXO5, EXOC3L2, EXOC5, EXOC6, EXOC8, EXT1, EZH2, F2R, F2RL1, F5, FAM110A, FAM110C, FAM111B, FAM114A1, FAM124B, FAM135A, FAM13B, FAM13C, FAM171B, FAM184A, FAM76B, FAM8A1, FAM91A1, FANCI, FANCM, FAP, FAR1, FARP1, FAS, FAT1, FAT4, FAXC, FBLIM1, FBLN1, FBLN2, FBLN7, FBN1, FBXL7, FCER1G, FCGR1A, FCGR2A, FCHO1, FCHO2, FCRL1, FCRL5, FCRLA, FER, FERMT3, FGD1, FGD2, FGD3, FGF23, FGFR1OP2, FGFR2, FGFRL1, FGL2, FHAD1, FHDC1, FHIP2A, FHL5, FILIP1L, FKBP10, FKBP11, FKBP14, FKBP7, FLNA, FLRT2, FLT3, FLVCR2, FMNL1, FMNL2, FMO4, FMOD, FN1, FNDC1, FNDC10, FNDC3A, FNDC3B, FOS, FOSL1, FOXC1, FOXC2, FOXM1, FOXN2, FOXP1, FOXP2, FOXS1, FPR2, FRMD4B, FRMD6, FRMPD3, FRRS1, FRS2, FSD1L, FSIP2, FSTL1, FUT7, FYB1, FZD2, FZD7, FZD8, G2E3, GABPA, GADD45B, GAL3ST4, GALNT1, GALNT10, GALNT12, GALNT5, GALNT6, GALNT7, GAPT, GAS1, GASK1B, GATA5, GCA, GCC2, GCNT1, GDF1, GDF11, GDF15, GDF6, GEM, GEN1, GFPT1, GGN, GGT1, GLI1, GLI2, GLI3, GLIPR1L2, GLIPR2, GLIS1, GLIS2, GLIS3, GLMP, GLS, GLT8D2, GMFB, GMIP, GNA13, GNA14, GNA15, GNAI3, GNAL, GNAQ, GNB3, GNB4, GNG12, GNG2, GNPNAT1, GNPTAB, GOLGA4, GOLGB1, GOLIM4, GOLM1, GOLM2, GOLT1B, GORAB, GPC6, GPNMB, GPR141, GPR153, GPR161, GPR173, GPR174, GPR176, GPR18, GPR180, GPR183, GPR34, GPR35, GPR63, GPR65, GPR68, GPR83, GPRASP1, GPRC5A, GPRIN3, GPSM3, GPX7, GPX8, GRAMD1C, GREM1, GREM2, GRIK5, GRIN2D, GRM4, GSG1, GTF2A1L, GUCY1A1, GUCY1A2, GULP1, GXYLT2, GZMA, GZMK, H2BC12, HACD2, HACD4, HAL, HAPLN1, HAPLN3, HAS1, HASPIN, HAUS6, HCK, HCLS1, HCST, HDC, HDGFL3, HECA, HECTD2, HELLS, HEPH, HERC4, HES2, HEYL, HGF, HIF1A, HIPK1, HIVEP1, HIVEP3, HLTF, HMCN1, HMGN5, HMOX1, HOXD9, HPGD, HPGDS, HPS3, HPS5, HPSE, HRH4, HS2ST1, HS3ST3A1, HS3ST6, HSD11B2, HSD17B12, HSH2D, HSP90B1, HSPA13, HSPA4L, HSPA6, HSPG2, HSPH1, HTR1B, HTR2B, HTRA1, HUNK, HYCC1, HYCC2, IBTK, ICE1, ICOS, ID4, IDUA, IER3, IER5L, IFFO2, IFI30, IFT20, IFT74, IFT80, IGDCC4, IGF1, IGF2BP3, IGFBP4, IGFBP5, IGFBP7, IGSF6, IKBIP, IKBKE, IKZF1, IKZF2, IKZF3, IL10RA, IL12RB1, IL13RA1, IL18, IL18R1, IL1B, IL1R1, IL1RN, IL21R, IL2RA, IL2RB, IL2RG, IL33, IL33R, IL36R, IL6, IL6ST, IL7R, ILDR2, INA, INAVA, INHBA, INO80D, INPP5D, INPP5F, INSL6, INVS, IPMK, IQGAP1, IQGAP2, IQGAP3, IQSEC2, IRAG1, IRAG2, IRAK1BP1, IREB2, IRF4, IRF5, IRF8, ITGA1, ITGA11, ITGA2, ITGA4, ITGA8, ITGAL, ITGAM, ITGAV, ITGB1, ITGB2, ITGB7, ITGBL1, ITIH3, ITK, ITPR2, ITPRID2, ITSN1, JAK2, JAK3, JAKMIP1, JCHAIN, JHY, JMJD1C, JRKL, JUNB, KATNAL1, KAZALD1, KCNA3, KCND1, KCNE4, KCNG1, KCNH5, KCNJ14, KCNK13, KCNK3, KCNK5, KCNK6, KCNMB1, KCNMB4, KCNQ5, KCNS3, KCTD11, KCTD18, KDELR2, KDELR3, KERA, KIAA0586, KIAA1549L, KIAA1586, KIF11, KIF14, KIF18A, KIF20A, KIF20B, KIF21B, KIF23, KIF26B, KIF27, KIF2A, KIF2C, KIF3C, KIF5B, KIF7, KIRREL1, KLF10, KLHL29, KLHL4, KLHL42, KLHL6, KLHL8, KMT2E, KNL1, KNTC1, KPNA5, KRAS, KRT18, KRT7, KTN1, KYNU, L3MBTL3, LACC1, LAG3, LAMC3, LASP1, LAT, LAT2, LATS1, LAX1, LCA5, LCK, LCOR, LCORL, LCP1, LCP2, LCTL, LEF1, LGALS3BP, LGI2, LGR5, LHFPL2, LIF, LILRA2, LILRA3, LILRA6, LIMD2, LIMK1, LIMS1, LIN9, LIPG, LITAF, LMAN1, LMNB1, LMOD1, LOX, LOXL1, LPAR1, LPAR2, LPCAT2, LPIN2, LPP, LPXN, LRCH2, LRFN1, LRFN2, LRIG3, LRP1, LRP11, LRP8, LRR1, LRRC15, LRRC17, LRRC25, LRRC40, LRRC4C, LRRC56, LRRC58, LRRC8E, LRRCC1, LRRK2, LRRTM3, LSP1, LTBP2, LTBP3, LTN1, LUM, LY96, LYPLAL1, LYSMD3, LYST, LYZ, LZTFL1, MAFB, MAG, MAGED1, MAGEH1, MAGEL2, MALT1, MAML2, MAN1A1, MAN1A2, MAN2A1, MAN2B2, MANEA, MAP1A, MAP1B, MAP2, MAP3K2, MAP3K7CL, MAP3K8, MAP4K1, MAP4K5, MAP9, MAPK13, MARCHF1, MARCKS, MARCO, MARVELD1, MASTL, MATN4, MBNL1, MBNL3, MBOAT1, MCHR1, MCHR2, MCM10, MCM3, MCTP1, MCTP2, MDFI, MDK, MDM2, MED12L, MEDAG, MEFV, MEGF9, MEIS3, MELK, MEOX1, MEST, METTL24, METTL4, MEX3A, MEX3B, MFAP2, MFAP4, MFSD12, MGAT2, MGP, MIB1, MID1, MIER1, MILR1, MINDY3, MINPP1, MIS18BP1, MKI67, MLLT11, MMP11, MMP14, MMP16, MMP19, MMP2, MMP21, MMP23B, MMP9, MMS22L, MNDA, MOB1A, MOB3B, MON2, MORC4, MOSPD2, MPEG1, MPHOSPH10, MPZL1, MPZL3, MRC2, MS4A2, MS4A7, MSC, MSR1, MTBP, MTF2, MTFR2, MTHFD1L, MTHFD2, MTMR11, MTMR2, MUC1, MXRA5, MXRA8, MYBL2, MYC, MYCBP2, MYH10, MYH11, MYH9, MYLK, MYLK2, MYO1D, MYO1F, MYO1G, MYO3A, MYO5A, MYO9A, MYOF, MYSM1, MZB1, N4BP2, NAA16, NAALADL2, NAIP, NALCN, NANOS1, NAP1L3, NAPB, NAT1, NAV3, NBEAL1, NBN, NCAPG, NCF1, NCF2, NCF4, NCKAP1L, NCOA7, NCS1, NDST3, NECTIN1, NECTIN3, NEDD4, NEIL3, NEK1, NEK2, NEK6, NEK8, NEMF, NEO1, NF1, NFASC, NFAT5, NFE2L3, NFIB, NFIX, NGEF, NGFR, NHS, NHSL2, NIBAN2, NID2, NIN, NIPBL, NKAPD1, NKD1, NKTR, NLGN2, NLRP1, NLRP3, NMI, NNMT, NOC3L, NOD2, NOL8, NOTCH2, NOX4, NPAS1, NPAS3, NPAS4, NPL, NPPB, NPTXR, NR2F1, NR2F2, NRAS, NRG1, NRGN, NRIP1, NRK, NSD3, NT5DC3, NTRK2, NTRK3, NTS, NUCB2, NUDCD1, NUDT5, NUF2, NUFIP2, NUGGC, NUMBL, NUP50, NUP54, NUSAP1, NXPH3, NXPH4, NXT2, OAT, OBI1, OCLN, ODF2L, OGN, OIP5, OLFM2, OLFML1, OLFML2B, OLR1, OPN3, OPRL1, ORAI2, ORC6, OSBPL3, OSBPL8, OSCAR, OSM, OSTM1, OTULINL, P2RX1, P2RX7, P2RY10, P2RY12, P2RY13, P2RY6, P3H1, P3H3, P3H4, P4HA1, P4HA3, PABPC1L, PAG1, PAK3, PALM3, PANK3, PANX1, PAPPA, PARD6A, PARP11, PARP14, PARP15, PARP8, PARVG, PAWR, PAX5, PAXBP1, PBK, PCBP3, PCDH10, PCDH15, PCDH18, PCDH20, PCED1B, PCGF5, PCLAF, PCOLCE, PCSK5, PCSK9, PDE1B, PDE3B, PDE4D, PDE5A, PDGFA, PDGFC, PDGFD, PDGFRL, PDIA4, PDIA5, PDLIM2, PDLIM3, PDLIM4, PDLIM7, PDS5A, PDS5B, PEAK1, PEG3, PELI2, PFKFB3, PGA4, PGAP1, PGM2L1, PGM3, PHETA2, PHF3, PHF6, PHIP, PI15, PI16, PIANP, PIEZO2, PIGX, PIK3AP1, PIK3C2A, PIK3CA, PIK3CD, PIK3CG, PIK3R5, PIKFYVE, PILRA, PIM2, PIWIL1, PKD2, PKDCC, PKHD1L1, PKMYT1, PKN2, PLA2G2D, PLA2G4A, PLAC8, PLAGL1, PLCB2, PLCE1, PLCG2, PLD4, PLEK2, PLEKHA1, PLEKHA4, PLEKHA6, PLEKHA8, PLEKHG2, PLEKHG4, PLEKHG4B, PLEKHH2, PLK1, PLK4, PLOD2, PLP1, PLPP5, PLS1, PLS3, PLSCR4, PLVAP, PLXDC2, PLXNA3, PLXNB2, PLXNC1, PMEPA1, PMS1, PNN, PNP, POFUT2, POGLUT2, POGLUT3, POLH, POLI, POLK, POLM, POLN, POLQ, POSTN, POT1, POU2AF1, POU2F1, POU2F2, PPIC, PPIG, PPM1M, PPP1R12A, PPP1R18, PPP1R36, PPP3CA, PPP4R2, PPP4R3B, PRDM1, PRDM6, PRELP, PRKACB, PRKCB, PRKCD, PRKD1, PRKD3, PRKG2, PRKX, PROC, PROCR, PROS1, PROSER3, PRP4K, PRPF38B, PRPF39, PRPF40A, PRR11, PRR14L, PRR7, PRRC1, PRRC2C, PRRT2, PRRT3, PRRX1, PRRX2, PRSS12, PRSS16, PRSS23, PSAT1, PSIP1, PSRC1, PTAFR, PTBP3, PTEN, PTGDR, PTGFR, PTGIR, PTGIS, PTGS2, PTK2B, PTK7, PTMS, PTPN13, PTPN22, PTPN6, PTPN7, PTPRC, PTPRCAP, PTPRD, PTPRF, PTPRJ, PTPRN, PTPRR, PTPRT, PUM3, PVRIG, PWWP2A, PXDC1, PXDN, PYCR1, PYGO1, PYHIN1, QPCT, QSER1, RAB11FIP1, RAB15, RAB23, RAB27A, RAB2B, RAB31, RAB33B, RAB7B, RAB8B, RAC2, RAC3, RACGAP1, RAD51AP1, RAD54L, RAI14, RALGPS2, RAP2A, RAP2B, RAP2C, RAPH1, RARA, RARRES1, RASA1, RASA2, RASAL1, RASAL3, RASGEF1B, RASGRP1, RASL11B, RASSF2, RASSF5, RASSF6, RASSF8, RASSF9, RB1, RBBP6, RBBP8, RBFOX3, RBL1, RBM26, RBM43, RBM44, RBM47, RBMS3, RBP1, RBPJ, RCN1, RCN3, RECK, RECQL4, REL, RELL1, RELL2, RELT, RESF1, REST, REV3L, RFC1, RFLNA, RFTN2, RFX3, RFX7, RGS1, RGS11, RGS16, RGS18, RGS19, RGS2, RGS22, RGS4, RHBDL1, RHEX, RHOH, RICTOR, RIF1, RLF, RMDN2, RNASE3, RNASE6, RND3, RNF138, RNF24, RNFT1, RNMT, RO60, ROBO1, ROCK1, ROCK2, ROM1, ROR2, RORA, RP2, RPAP2, RPE, RPGRIP1L, RPS6KA1, RPS6KB1, RRBP1, RRM2, RSPO3, RSRP1, RTKN2, RTL5, RTN1, RTN4, RUBCNL, RUFY4, RUNX1, RUNX2, RUNX3, RXFP1, S100A3, S100A4, SACS, SAMD11, SAMD5, SAMD9, SAMD9L, SAMSN1, SANBR, SAP25, SASH1, SASH3, SASS6, SAT1, SATB2, SBNO2, SBSPON, SC5D, SCARA3, SCFD1, SCG2, SCG3, SCIMP, SCIN, SCLT1, SCML1, SCML4, SCUBE1, SCUBE2, SCUBE3, SDC1, SDC2, SDCCAG8, SDF2L1, SEC22B, SEC24A, SEC24D, SEC61A1, SEC61B, SEC62, SEC63, SEL1L, SEL1L3, SELPLG, SEMA3A, SEMA3C, SEMA3D, SEMA4A, SENP6, SENP7, SEPTIN11, SEPTIN7, SERP1, SERPINA1, SERPINB2, SERPINB8, SERPINE1, SERPINE2, SERPINF1, SERPINF2, SERPINH1, SERTAD4, SESN2, SESN3, SETBP1, SETX, SFRP2, SFRP4, SGIP1, SGMS2, SGO2, SGPL1, SH2D2A, SH2D4A, SH3BGRL, SH3GL1, SH3PXD2A, SH3PXD2B, SH3RF1, SHANK1, SHC4, SHCBP1, SHOX2, SHPRH, SHTN1, SIAH3, SIDT1, SIGLEC1, SIGLEC5, SIRAL2, SIRPB2, SIX2, SKA1, SKA3, SKAP1, SKAP2, SKIL, SKP2, SLA, SLA2, SLAMF6, SLAMF7, SLAMF8, SLC10A7, SLC12A9, SLC14A2, SLC16A3, SLC16A6, SLC17A9, SLC1A4, SLC20A1, SLC22A15, SLC22A3, SLC24A3, SLC25A25, SLC25A53, SLC26A2, SLC27A2, SLC29A3, SLC2A13, SLC30A4, SLC30A7, SLC35A1, SLC35B3, SLC35D4, SLC35F2, SLC35G1, SLC36A1, SLC37A2, SLC38A11, SLC38A2, SLC38A5, SLC38A6, SLC39A10, SLC39A11, SLC39A6, SLC41A2, SLC44A5, SLC47A1, SLC4A7, SLC6A6, SLC6A9, SLC7A1, SLC7A2, SLC7A7, SLC9A7, SLC9A9, SLCO2A1, SLCO4A1, SLCO4C1, SLF2, SLFN12, SLIT1, SLIT2, SLIT3, SMAD9, SMARCA1, SMARCA5, SMARCAD1, SMC2, SMC3, SMC4, SMC5, SMC6, SMCHD1, SMCO3, SMIM15, SMIM43, SMO, SMOC2, SMPDL3A, SMURF2, SNAI1, SNAI2, SNCAIP, SNED1, SNX10, SNX14, SNX18, SNX20, SNX30, SOCS1, SOCS3, SOD3, SORL1, SOS1, SOST, SOWAHC, SOX4, SP140, SPARC, SPAST, SPATA6, SPATS2, SPDL1, SPECC1, SPI1, SPIN4, SPON1, SPON2, SPOPL, SPP1, SPRED1, SPRED3, SPSB1, SPTY2D1, SREK1, SRFBP1, SRGAP1, SRPX2, SRSF11, SS18, SSC5D, SSH1, SSPN, SSR1, SSX2IP, ST6GAL2, ST8SIA1, ST8SIA4, STAB2, STAC3, STAG2, STAM2, STAP1, STAT4, STC1, STEAP1, STEAP2, STK17A, STK17B, STK38, STK38L, STK4, STON2, STS, STT3B, STX2, STXBP2, STXBP4, STXBP5, SUCO, SULF1, SUSD2, SUSD3, SUSD5, SUV39H2, SUZ12, SVEP1, SWT1, SYDE2, SYK, SYNDIG1, SYNE2, SYNGAP1, SYT12, SYT6, SYT8, SYTL1, SYTL2, TACC3, TACR2, TAF1A, TAF1B, TAF1D, TAGAP, TAGLN, TANC2, TAOK1, TAOK3, TASOR, TASOR2, TBC1D10C, TBC1D15, TBC1D19, TBC1D23, TBC1D8B, TBK1, TBL1XR1, TBX1, TBX18, TBXA2R, TCAF1, TCAF2, TCEAL2, TCEAL5, TCEAL9, TCF4, TCF7, TCP11L1, TCTN1, TDG, TDO2, TENM4, TENT5A, TENT5C, TERB1, TET1, TET2, TFCP2L1, TFEC, TFPI, TFPI2, TGDS, TGFB1, TGFB1I1, TGFB2, TGFB3, TGFBR1, TGS1, THAP5, THBS1, THBS2, THBS3, THEMIS, THEMIS2, THOC1, THOC2, THPO, THSD7A, THY1, TICRR, TIFAB, TIGIT, TIMP1, TIPE3, TLK1, TLL1, TLR1, TLR10, TLR2, TLR3, TLR4, TLR6, TLR7, TM9SF3, TMC8, TMED3, TMED5, TMEM119, TMEM156, TMEM167A, TMEM181, TMEM191C, TMEM200A, TMEM200B, TMEM200C, TMEM263, TMEM268, TMEM39A, TMEM43, TMEM44, TMEM45A, TMEM47, TMEM67, TMEM68, TMEM87B, TMEM92, TMEM98, TMOD2, TMOD3, TMSB15A, TMTC3, TMX1, TMX3, TNC, TNFAIP6, TNFRSF11B, TNFRSF25, TNFRSF8, TNFSF11, TNFSF13B, TNFSF14, TNFSF18, TNFSF8, TNFSF9, TNPO1, TOP2A, TOPBP1, TOR1AIP2, TPBG, TPM4, TPST1, TPX2, TRABD2B, TRAF3IP3, TRAF5, TRAIP, TRAM1, TRAM2, TRANK1, TREM1, TREM2, TREML1, TREML2, TRIL, TRIM36, TRIM46, TRIM52, TRIM56, TRIM59, TRIM67, TRIP11, TRIP13, TRIP6, TRMT13, TRNP1, TRNT1, TRPC6, TRPM2, TRPM6, TRPS1, TRPV2, TRPV4, TSHZ3, TSPAN15, TSPAN2, TSPAN32, TSPAN5, TTBK2, TTC13, TTC14, TTC28, TTC3, TTC39B, TTC7A, TTF2, TTK, TTLL7, TTYH3, TUBA1A, TUT4, TUT7, TVP23B, TWF1, TWSG1, TXNDC16, TXNDC5, TYMS, TYRO3, TYW5, U2SURP, UACA, UBA6, UBLCP1, UFL1, UGCG, UGDH, UGGT2, UHMK1, UHRF1, ULK4, UNC5B, UNC5C, UPF2, USP1, USP12, USP33, USP34, USP37, USP6NL, USP8, UST, VASH1, VASH2, VASN, VAV1, VAX2, VCAN, VCF2, VCL, VDR, VGLL3, VIM, VMO1, VMP1, VPS13A, VPS13C, VPS26A, VPS50, VPS54, VSIG1, VSTM4, WAS, WASF1, WASF3, WASHC4, WDFY1, WDFY4, WDHD1, WDR35, WDR5B, WFDC1, WIPF1, WNK3, WNT5A, WNT9A, WRN, WWC1, WWTR1, XBP1, XG, XIRP2, XPOT, XRN1, XYLT1, YIPF5, YTHDC2, ZBP1, ZBTB11, ZBTB21, ZBTB33, ZBTB41, ZBTB8A, ZC3H12B, ZC3H12D, ZC3H13, ZC3HAV1, ZCCHC7, ZDBF2, ZDHHC2, ZDHHC20, ZEB1, ZEB2, ZFC3H1, ZFHX3, ZFHX4, ZFP2, ZFP30, ZFP37, ZFP90, ZFYVE16, ZGRF1, ZHX1, ZMAT3, ZMYM1, ZMYM2, ZMYM6, ZMYND15, ZNF12, ZNF146, ZNF148, ZNF180, ZNF182, ZNF184, ZNF215, ZNF217, ZNF221, ZNF25, ZNF260, ZNF267, ZNF280C, ZNF281, ZNF292, ZNF300, ZNF326, ZNF33B, ZNF345, ZNF354A, ZNF365, ZNF37A, ZNF445, ZNF469, ZNF470, ZNF471, ZNF503, ZNF510, ZNF518A, ZNF571, ZNF597, ZNF605, ZNF607, ZNF608, ZNF614, ZNF618, ZNF644, ZNF654, ZNF682, ZNF699, ZNF703, ZNF770, ZNF789, ZNF81, ZNF821, ZNF831, ZNF836, ZNF84, ZNF852, ZNF879, ZNF91, ZRANB2, ZRANB3, ZSWIM4, ZSWIM6, ZUP1, ZWILCH, ZWINT
